Paper: PMC7494676
Source: Rummagene, which extracts columns of genes from supplementary tables. Genes are given as human symbols even where the study used another organism, and not in the table's order.

Column: mmc2.xlsx-MSK-Hugo_Symbol
Genes (332): ESR1, MTOR, EGFR, JUN, MDC1, PIK3C3, SLX4, BRCA1, TMPRSS2, SOX9, MYOD1, BLM, MSH6, MYCL, APC, RBM10, MAX, POLD1, CDC73, GATA3, BRIP1, FANCA, ASXL1, ERCC5, FLT4, PLCG2, SMARCA4, IGF2, FUBP1, H3C2, KDR, FAT1, CHEK1, RAD51D, SPEN, SMARCB1, EP300, PTPRD, H3C12, FGFR4, KRAS, MAP2K1, NOTCH2, CDK12, PIK3C2G, NTRK1, STK11, ETV1, PTEN, FGFR1, ARID1A, CDKN2A, LATS2, TGFBR2, DROSHA, H1-2, PHOX2B, STAG2, H3-4, ICOSLG, KMT2C, ERBB4, ZFHX3, H3C11, NBN, MDM2, SMO, NOTCH3, RYBP, GATA2, TSC2, IRF4, AXL, PIM1, TRAF7, PRKN, CREBBP, AXIN2, KDM5C, TP63, B2M, RPS6KA4, CASP8, TSC1, RECQL4, EPHB1, TOP1, PARP1, CTNNB1, NCOA3, MED12, ROS1, MEN1, STK40, EIF1AX, IRS1, BRD4, MALT1, SHQ1, TCF3, ERBB3, SF3B1, RPS6KB2, HNF1A, NOTCH4, MEF2B, PIK3R2, RPTOR, PALB2, RUNX1, PDGFRA, PBRM1, ETV6, PIK3R3, CDC42, FOXP1, KDM5A, PGR, ALK, PDGFRB, DNMT3B, CDKN1A, ASXL2, HOXB13, ARAF, BCL10, ELF3, CHEK2, DICER1, MAP3K1, BRCA2, SDHC, EPHA5, GPS2, CCND2, NUP93, PMS1, FYN, RHEB, CTCF, DIS3, MDM4, PAK1, RB1, ATR, DNMT1, RAF1, CD274, LATS1, KDM6A, BTK, MUTYH, RAD50, ARID1B, IRS2, CDH1, NF1, CTLA4, TRAF2, GSK3B, ANKRD11, AKT3, ERCC2, TENT5C, PPM1D, SMARCD1, CEBPA, FOXO1, SRC, RAD54L, MITF, FH, SDHA, KMT2A, GRIN2A, INSRR, ALOX12B, U2AF1, CD79B, MST1, CSF3R, COP1, AXIN1, FGFR2, DDR2, NPM1, ACVR1, FOXA1, PAK5, CCNE1, INPP4B, AMER1, MET, FGF4, POLE, IDH1, AKT2, FLT3, KIT, GNA11, PPP2R1A, RNF43, RET, BCOR, TET2, EPHA7, PIK3CB, SMAD3, NKX2-1, H3C10, MYC, H3C8, DOT1L, CYSLTR2, ERG, RICTOR, MAP3K13, ERRFI1, MAP2K4, NF2, PDCD1, WT1, INSR, JAK1, PIK3CA, ERBB2, DAXX, RAD51C, ATRX, RAD51B, MPL, CRLF2, TBX3, H3-5, MST1R, NRAS, JAK3, FOXL2, AURKA, PIK3CG, IL7R, NOTCH1, BRAF, INPP4A, TSHR, ABL1, RARA, ARID5B, NSD1, RAD51, BCL6, BAP1, RHOA, SH2D1A, CUL3, INHBA, PTPN11, SH2B3, CBL, TERT, AR, NFE2L2, EPHA3, SUFU, IL10, SMAD2, STAT3, XPO1, PMS2, IFNGR1, ABRAXAS1, YES1, SMAD4, PAX5, REL, CDK4, NEGR1, FANCC, PTPRT, CARD11, CXCR4, PTPRS, JAK2, H3C3, GNAS, DNMT3A, NCOR1, EZH2, IKZF1, MRE11, TP53BP1, PLK2, IGF1R, RASA1, GLI1, SDHAF2, TGFBR1, NTRK2, CENPA, BARD1, INHA, CIC, YAP1, GATA1, TCF7L2, KEAP1, TET1, TP53, BMPR1A, HGF, NTRK3, MGA, FGF19, MSH2, HLA-A, SETD2, NKX3-1, SOX17, PTCH1, ATM, CSF1R, FGF3, BBC3, ARID2, BCL2, FBXW7, KLF4, MYCN, FLT1, E2F3, EIF4A2, SDHB

Column: mmc2.xlsx-GDLCI-Hugo_Symbol
Genes (217): FLT3, IL7R, PDGFRB, ABL2, EPHB1, PTPRD, SPTA1, NEB, AR, DDR2, AXL, TRRAP, NOTCH4, BRIP1, TBX3, ARID1B, RANBP2, PALB2, CCND3, RUNX1T1, CDH1, WRN, FANCM, ERBB2, CYP2D6, INSR, ZNRF3, SMAD4, TERT, EPHA5, IRF4, NF1, MTOR, NTRK2, STAG2, EPHA3, MDM4, BRCA2, FLT4, FGFR4, ERBB4, ACVR1B, CD79B, HSD3B1, XPO1, CSF1R, PDCD1, ATRX, ERBB3, CHD4, FH, GATA3, POM121L12, SMAD2, APCDD1, TGFBR2, KEAP1, CDK4, CUL4A, CHEK1, RAD50, TNFAIP3, OR5L2, SRC, POLE, KMT2C, LATS2, H3-5, TP53, RARA, ARID2, XRCC1, HOXB13, NTRK3, ERCC1, CTNNB1, GABRA6, DICER1, KRAS, BRCA1, TSC2, IKZF1, ALK, INPP4B, KMT2D, GATA2, ADGRA2, BRAF, CIC, SETD2, ERCC2, FLCN, PTCH1, PIK3C2G, IKBKE, SMARCA4, MED12, SUFU, LATS1, NFE2L2, FGFR3, HDAC9, CDKN1B, CREBBP, RB1, EXT1, FGFR2, MAP2K1, FANCA, NOTCH2, IGF1R, PDGFRA, RET, ERG, STK11, BLM, WT1, PBRM1, APC, PLCG2, JAK3, BRD4, RUNX1, INHBA, POTEG, PIK3CA, SF3B1, KAT6A, UGT1A1, JAK1, ZFHX3, MLH1, CBL, ABRAXAS1, GSTP1, FGF23, POLD1, OCA2, BCL2L1, HGF, CHD1, ROS1, PREX2, AMER1, FBXW7, FANCD2, KDM5C, PKHD1, AXIN1, GRIN2A, CDKN2A, SETBP1, MST1R, NKX2-1, CUL3, TPMT, BMPR1A, SOX17, RBM10, TCF7L2, SMO, NUP93, CCNE1, PRKDC, FAT1, SOX2, PAX5, ATM, CYP3A5, PTEN, CDK12, IRF2, EP300, MET, MSH6, NCOA3, NBN, KIT, DAXX, KMT2A, IGF2, BCOR, NQO1, CTNNA1, ERRFI1, NSD1, DOT1L, PIK3CG, FAT3, EGFR, TYMS, TET2, PTPRT, U2AF1, NOTCH1, HDAC4, MAP2K4, SPEN, H1-2, PHOX2B, NFKBIA, EPHA7, JAK2, BAP1, FLT1, MYC, CASP8, DPYD, LRP1B, DNMT3B, MTHFR, ERCC4, RICTOR, NOTCH3, KDR, ARID1A, TNFSF11
